Paper: PMC5702865
Gene lists read by software from the paper's tables and supplementary files (Rummagene). Names were converted to human gene symbols, whatever the organism studied; row order is not kept.

Column: main.nxml--Unnamed_1
Caption: gene names, gene symbols, and fold changes (FCs) of those neighbors were shown in **Table 3**  Names and FCs of the 33 neighbors of the EntrezGene ID 2033 (see Fig. 1) after the exposure of PHHs for 5 days daily to VPA. PHHs, primary human hepatocytes; VPA, valproic acid; FCs, fold changesKLK3CCND1RUNX3CDKN1ACREBBPCTBP2DUSP2EGR1EP300FOXO3FOSGATA4SMAD3MEF2ANFATC1MAPK1RARARORARXRASP3STAT5ATCF4TCF3TCF7L2TCF12NR2F2TP73RPS6KA59314NCOR1KLF2SIRT1BMF
Genes (17): ADCY8, ANPEP, B4GALNT4, CSMD2, NAALADL2, NRBF2, PCDH7, PSMB11, RPTOR, SBK1, TMEM121, VEZT, VWA8, ZNF74, ZNF750, ZNF786, ZNF865

Column: main.nxml--Gene_Symbol
Genes (32): BMF, CCND1, CDKN1A, CREBBP, CTBP2, DUSP2, EGR1, EP300, FOS, FOXO3, GATA4, KLF2, KLK3, MAPK1, MEF2A, NCOR1, NFATC1, NR2F2, RARA, RORA, RPS6KA5, RUNX3, RXRA, SIRT1, SMAD3, SP3, STAT5A, TCF12, TCF3, TCF4, TCF7L2, TP73
